Paper: PMC11880379
Source: Rummagene, which extracts columns of genes from supplementary tables. Genes are given as human symbols even where the study used another organism, and not in the table's order.

Column: 41467_2025_57480_MOESM3_ESM.xlsx-SOX9_RIME_Limma-Gene
Genes (1327): AAAS ABCE1 ABCF2 ACAA2 ACAD9 ACADL ACAN ACAT1 ACAT2 ACIN1 ACLY ACO2 ACP1 ACTB ACTC1 ACTL6A ACTN1 ACTN2 ACTN4 ACTR2 ACTR3 ADNP AFDN AGFG1 AGO1 AHCTF1 AHCY AHDC1 AK1 AKAP8 AKAP8L AKR1A1 AKR1B1 AKR1D1 ALDH2 ALDH7A1 ALDOC ALG6 ALX1 ALYREF ANP32A ANP32B ANP32E ANXA1 ANXA2 ANXA5 ANXA6 AP1B1 AP1G1 AP2A2 AP2B1 AP2M1 AP2S1 API5 AQR ARCN1 ARF1 ARF4 ARGLU1 ARHGDIA ARID1A ARID1B ARID2 ARNT ARPC1A ARPC2 ARPC3 ARPC4 ATF7 ATF7IP ATIC ATL1 ATN1 ATP2A1 ATP5F1B ATP5F1C ATP5PD ATP5PO ATRX ATXN2 AUTS2 BCAS2 BCL11A BCL7A BCL9 BCLAF1 BNC2 BRD2 BRD4 BRD7 BRIX1 BRMS1L BUB3 BUD31 BZW2 C1QBP C1QTNF3 C5 CACTIN CAD CALD1 CAND1 CAP1 CAPRIN1 CAPZA1 CAPZA2 CAPZB CAT CBFB CBR3 CBX1 CBX3 CCAR1 CCDC12 CCNK CCNT2 CCT2 CCT3 CCT4 CCT5 CCT6A CCT7 CCT8 CDC40 CDC42 CDC5L CDC73 CDK1 CDK11B CDK2 CDK2AP1 CDK8 CDKN2AIP CELF1 CELF2 CFAP20 CFL2 CHAMP1 CHD4 CHERP CHGB CHTOP CISD2 CIZ1 CKB CKM CLIC4 CLINT1 CLP1 CLTA CLTC CLTCL1 CNN2 CNN3 CNOT1 CNOT11 CNOT9 COIL COL11A1 COL12A1 COL1A1 COL1A2 COL2A1 COL5A1 COL9A1 COL9A2 COL9A3 COPA COPB1 COPB2 COPG1 COPS3 CORO1B COX4I1 COX6C CPLANE2 CPNE3 CPSF1 CPSF2 CPSF3 CPSF4 CPSF6 CPSF7 CRABP1 CREB1 CREB5 CREBBP CRK CRKL CRMP1 CRNKL1 CRTC1 CS CSDE1 CSE1L CSK CSNK1A1 CSNK1E CSNK2A1 CSNK2B CSRP2 CSTF1 CSTF2 CSTF3 CTBP1 CTBP2 CTCF CTNNA1 CTNNB1 CTNND1 CTR9 CTSD CUX1 CWC15 CWC22 CYCS CYFIP1 DAB2 DAD1 DAZAP1 DBI DBN1 DBR1 DCAF7 DCX DDB1 DDOST DDX1 DDX17 DDX19B DDX21 DDX39B DDX3X DDX41 DDX42 DDX46 DDX5 DDX6 DEK DES DGCR8 DHX15 DHX30 DHX36 DHX38 DHX8 DIDO1 DKC1 DLX5 DLX6 DMAP1 DNAJA2 DNAJA4 DNAJB4 DNAJC8 DNAJC9 DNM1 DNM1L DNMT3B DNPEP DPF2 DPYSL2 DSTN DUT DYNC1H1 DYNC1I2 EBF1 EBF2 EBF3 EDC4 EEF1A1 EEF1B2 EEF1D EEF2 EFCC1 EFTUD2 EHMT1 EIF1AX EIF2S3 EIF3A EIF3B EIF3D EIF3E EIF3F EIF3H EIF3I EIF3L EIF3M EIF4A2 EIF4A3 EIF4B EIF4ENIF1 EIF4G1 EIF4G2 EIF4G3 EIF4H EIF5A EIF6 ELAVL1 ELAVL4 EMILIN1 EMILIN3 EMX2 ENAH ENO1 ENO2 ENOX2 EP300 EP400 EPN2 EPRS1 EPS15L1 ERC1 ERG ERH ESAM ESRP1 ESRP2 ESYT1 ETF1 ETFA ETV3 ETV6 EWSR1 EXOSC1 EXOSC6 EYA1 EYA2 EYA3 EYA4 F2 FAM120C FAM168A FAM171A1 FARP1 FARSA FASN FASTK FBLN2 FBLN5 FBN2 FBN3 FBRSL1 FEN1 FERMT2 FIGN FIP1L1 FKBP1A FKBP3 FKBP4 FLI1 FLNB FMO4 FMR1 FN1 FNBP1L FOXP2 FOXP4 FREM2 FSCN1 FUBP1 FUBP3 FXR1 FYTTD1 G3BP1 G3BP2 GAPDH GAR1 GART GATAD2A GATAD2B GDI1 GLI3 GMPS GNB1 GOSR2 GOT2 GPI GPX1 GRSF1 GSE1 GSK3A GSN GULP1 H2AX H2AZ2 HACL1 HADH HADHA HADHB HAL HAPLN1 HAT1 HDAC1 HDAC2 HDAC3 HDGF HDLBP HERC4 HGS HIP1 HMG20A HMGA1 HMGA2 HMGB1 HMGB2 HMGB3 HMGN2 HNRNPA1 HNRNPA2B1 HNRNPA3 HNRNPAB HNRNPC HNRNPD HNRNPDL HNRNPH1 HNRNPH3 HNRNPK HNRNPLL HNRNPM HNRNPR HNRNPU HNRNPUL1 HOXA13 HOXA4 HOXA5 HOXB7 HOXC8 HOXC9 HOXD11 HOXD12 HOXD13 HP1BP3 HSD17B10 HSD17B4 HSP90AA1 HSP90AB1 HSP90B1 HSPA2 HSPA4 HSPA4L HSPA5 HSPA8 HSPA9 HSPD1 HSPE1 HSPG2 HTATSF1 IDH1 IDH2 IGF2BP1 IGF2BP2 IGF2BP3 IK ILF2 ILK INTS11 INTS12 INTS13 INTS14 INTS15 INTS3 INTS4 INTS8 INTS9 IPO5 IPO7 IRF2BP2 ISY1 ISYNA1 ITGB1 ITIH2 ITSN1 ITSN2 JUP KCTD1 KCTD12 KCTD15 KDM1A KDM3B KDM5A KDM6A KHDRBS1 KHDRBS3 KHSRP KIF2A KIF4A KLHL29 KMT2C KMT2D KPNA2 KPNA3 KPNB1 KRT24 KRT3 KRT8 KTN1 LANCL1 LARP1 LARP4 LASP1 LBR LDB1 LDB2 LDB3 LDHB LEMD2 LHX9 LIMA1 LIMD1 LIMD2 LIMS1 LLPH LMAN1L LMNA LMNB1 LMNB2 LMO7 LOXL1 LPP LRP1 LRPPRC LSM14A LSM4 LSM6 LSM8 LUC7L LUC7L2 LUC7L3 LYZ MAB21L2 MACROH2A1 MACROH2A2 MAD1L1 MAGOH MAP4 MAPK3 MAPRE1 MATN1 MATN4 MATR3 MAU2 MBD2 MBD3 MBNL1 MBNL2 MBNL3 MCM2 MCM3 MCM4 MCM5 MCM6 MDH1 MDH2 MECOM MED1 MED12 MED13 MED14 MED16 MED17 MED19 MED21 MED23 MED30 MED4 MED8 MEF2A MEIS1 MEIS2 MEMO1 MEOX2 METTL3 MEX3A MFAP1 MFAP2 MGST3 MIDEAS MIF MKI67 MLF2 MN1 MND1 MNT MPLKIP MPPED2 MRI1 MRPL57 MRTO4 MSH2 MSH6 MSI1 MSI2 MSN MSX2 MT-CO2 MT-ND1 MT-ND2 MT-ND4 MTA1 MTA2 MTA3 MTCH2 MTDH MTHFD1 MTREX MVP MYEF2 MYH10 MYH15 MYH9 MYL1 MYL11 MYL6 NACA NACAD NAF1 NAP1L1 NASP NAT10 NCBP1 NCK1 NCOA1 NCOA2 NCOA3 NCOA5 NCOA6 NCOR1 NCOR2 NDUFA9 NDUFS1 NDUFS2 NEDD8 NEK6 NELFB NELFE NES NFATC1 NFATC2 NFATC3 NFIA NFIB NFIX NHP2 NID2 NIFK NIPSNAP2 NKRF NKX3-2 NMT1 NNT NOL4L NOLC1 NONO NOP56 NOP58 NOTCH2 NOVA1 NPEPPS NPM1 NR2F2 NR2F6 NSUN5 NT5DC2 NUCLEOLIN NUDT16L1 NUDT21 NUMA1 NUMB NUP107 NUP133 NUP153 NUP155 NUP160 NUP188 NUP205 NUP214 NUP35 NUP37 NUP43 NUP50 NUP54 NUP58 NUP62 NUP85 NUP88 NUP93 NUP98 NUTF2 NXF1 NXN OAT OGT OLA1 OSTC OTUD4 OXCT1 P4HB PA2G4 PABPC1 PABPC4 PAF1 PAFAH1B2 PAIP1 PALLD PAPOLB PAPSS1 PAPSS2 PARG PARP1 PARVA PARVB PATL1 PATZ1 PAX7 PAX9 PBRM1 PBX3 PCBP2 PCBP4 PCDH10 PCF11 PCID2 PCIF1 PCNA PCNP PDCD6 PDHA2 PDHB PDIA3 PDLIM4 PDLIM5 PDLIM7 PDS5A PDS5B PEBP1 PEF1 PFDN5 PFN2 PGAM1 PGAM5 PHB1 PHB2 PHC1 PHF2 PHF3 PHF5A PHLDB1 PHLDB2 PI4KA PIAS1 PIAS2 PICALM PITX1 PKLR PKM PKP4 PLCG1 PLIN3 PLRG1 PLS3 PMPCA PNN POGZ POLA2 POLD2 POLD3 POLDIP3 POLR2B POLR2C POLR2H POLR2K POSTN PPA1 PPA2 PPFIBP1 PPIA PPIB PPID PPIE PPIF PPIG PPIH PPIL1 PPIL3 PPP1CA PPP1CC PPP1R8 PPP2CA PPP2R2D PRDM16 PRDX1 PRDX3 PRDX6 PRIM1 PRKACB PRKAR2A PRMT1 PROSER1 PRP4K PRPF19 PRPF3 PRPF38A PRPF38B PRPF4 PRPF40A PRPF6 PRPF8 PRRX1 PRRX2 PSMA1 PSMA2 PSMA3 PSMA4 PSMA5 PSMA6 PSMA7 PSMB1 PSMB3 PSMB4 PSMB5 PSMC1 PSMC2 PSMC3 PSMC5 PSMC6 PSMD1 PSMD11 PSMD14 PSMD2 PSMD3 PSMD5 PSMD6 PSMD7 PSME3 PSPC1 PTBP1 PTBP2 PTK2 PTMA PUF60 PUM1 PUM2 PXN PYCR1 QKI QRICH1 QSER1 RAB10 RAB11A RAB1B RAB5C RAC2 RACK1 RAD21 RAE1 RAMAC RAN RAP1B RAVER2 RBBP4 RBBP6 RBBP7 RBFOX2 RBM10 RBM12 RBM12B RBM14 RBM15 RBM15B RBM17 RBM22 RBM23 RBM24 RBM25 RBM26 RBM27 RBM3 RBM33 RBM45 RBM6 RBM7 RBM8A RBMS1 RBMS2 RBMS3 RBMXL1 RBMXL3 RBPMS RBPMS2 RCC1 RCC2 RCOR1 REPS1 RERE RESF1 RFC2 RFLNA RNASEH1 RNF20 RNMT RNPS1 RPA1 RPA2 RPA3 RPL10 RPL10A RPL11 RPL12 RPL13 RPL14 RPL15 RPL18A RPL19 RPL21 RPL22 RPL22L1 RPL23 RPL23A RPL24 RPL26L1 RPL27 RPL27A RPL3 RPL30 RPL31 RPL32 RPL34 RPL35 RPL35A RPL36 RPL36A RPL37 RPL37A RPL38 RPL39 RPL4 RPL5 RPL6 RPL7 RPL7A RPL8 RPL9 RPLP0 RPN2 RPRD1A RPRD1B RPRD2 RPS10 RPS12 RPS13 RPS14 RPS15 RPS15A RPS16 RPS17 RPS2 RPS20 RPS21 RPS23 RPS24 RPS26 RPS27 RPS27A RPS27L RPS28 RPS3 RPS3A RPS4X RPS6 RPS7 RPS8 RPSA RRBP1 RRM1 RSBN1L RSF1 RSL1D1 RSRC2 RSU1 RTCA RTCB RTRAF RUNX1 RUNX2 RUVBL1 RXRA SAE1 SAFB SAMD11 SAP130 SAP30 SAR1B SARNP SATB2 SAV1 SCAF4 SCAF8 SCAI SDHA SEC13 SEC16A SEC22B SEC23A SEC24A SEC24B SEC24C SEC24D SEC31A SEC31B SEC61A1 SEC61B SEH1L SENP1 SEPHS1 SEPTIN11 SEPTIN2 SEPTIN7 SEPTIN9 SERBP1 SERPINC1 SERPINH1 SET SF3A1 SF3A2 SF3A3 SF3B1 SF3B3 SF3B4 SF3B6 SFPQ SH3D19 SH3GL1 SH3KBP1 SHOX SIM2 SIN3A SIN3B SINHCAF SKI SKIC8 SKP1 SLC25A3 SLC25A5 SLC37A4 SLTM SMAD2 SMAD3 SMAD5 SMARCA1 SMARCA2 SMARCA4 SMARCB1 SMARCC1 SMARCC2 SMARCD1 SMARCD2 SMARCD3 SMARCE1 SMC3 SMCHD1 SMPD4 SMU1 SMUG1 SNRNP200 SNRNP40 SNRPA1 SNRPB SNRPB2 SNRPC SNRPD1 SNRPD2 SNRPD3 SNRPE SNRPF SNTA1 SNTB1 SNTB2 SNW1 SOBP SOD1 SON SORBS1 SORBS2 SOX10 SOX2 SOX5 SOX6 SOX8 SOX9 SPATS2 SPCS3 SPEN SPTAN1 SPTBN1 SRBD1 SREK1 SRP14 SRP19 SRRM1 SRSF1 SRSF10 SRSF11 SRSF2 SRSF3 SRSF5 SRSF6 SS18 SSBP1 SSBP2 SSBP3 SSBP4 SSR1 SSR3 SSRP1 STAG2 STAM STAT5A STAU1 STAU2 STIP1 STK3 STMN1 STOML2 STRAP STRBP STRN3 STT3A SUB1 SUDS3 SUGP2 SUMO1 SUMO2 SUMO3 SUPT4H1 SUPT5H SUPT6H SURF4 SYNCRIP SYNPO SYNPO2 TADA2B TAF15 TAGLN2 TALDO1 TARDBP TBL1X TBL1XR1 TBX15 TBX18 TBX3 TBX5 TCEA1 TCERG1 TCF12 TCF20 TCF3 TCF4 TCF7L1 TCF7L2 TCP1 TEAD1 TEAD3 TERF2 TEX10 TFAP2A TFAP2B TFAP2E TFAP4 TFCP2 TFG TFRC TGFBI THBS1 THOC1 THOC2 THOC3 THOC5 THOC7 THRAP3 TIA1 TIAL1 TJP1 TJP2 TKTL1 TLE1 TLE3 TLE5 TLK2 TLN1 TLN2 TM9SF3 TMCO1 TMED10 TMEM33 TMPO TNC TNNC2 TNPO1 TNPO3 TNRC18 TNRC6B TNS2 TNS3 TOGARAM1 TOP1 TOP2A TOP2B TOX3 TPI1 TPM1 TPM2 TPM3 TPR TRA2A TRA2B TRIM33 TRPS1 TRRAP TSLIG3A TUBA1A TUFM TWIST1 TXN TXNL1 U2AF1 U2SURP UBA52 UBAP2 UBAP2L UBASH3B UBE2D3 UBE2I UBE2L3 UBE2N UBQLN4 UBTF UGDH UHRF2 UPF1 UQCRC1 UQCRC2 UQCRFS1 UQCRQ USO1 USP10 USP19 USP34 USP39 USP43 USP5 USP7 USP9Y UTRN VCAN VCL VCP VDAC1 VDAC2 VDAC3 VEZF1 VGLL4 VIM VIRMA VPS35 VPS45 WBP11 WDPCP WDR1 WDR12 WDR33 WDR5B WDR77 WDR82 WIZ WTAP XPO1 XPO4 XPO5 XPO7 XRN1 XRN2 YAP1 YBX1 YBX3 YLPM1 YTHDC1 YTHDF1 YTHDF2 YTHDF3 YWHAB YWHAE YWHAG YWHAH YWHAQ YWHAZ YY2 ZBTB10 ZC3H14 ZC3H18 ZC3H8 ZC3HC1 ZCCHC8 ZEB2 ZFC3H1 ZFHX4 ZFR2 ZFX ZIC2 ZMIZ1 ZMYM4 ZMYND8 ZNF207 ZNF326 ZNF362 ZNF384 ZNF423 ZNF462 ZNF503 ZNF512B ZNF516 ZNF521 ZNF609 ZNF618 ZNF703 ZNRD2 ZYX

Column: 41467_2025_57480_MOESM3_ESM.xlsx-FOXP1_RIME_Limma-Gene
Genes (850): AAAS AATF ABCF2 ACAA2 ACAT1 ACIN1 ACLY ACO2 ACP1 ACTB ACTC1 ACTG1 ACTL6A ACTN1 ACTR1A ACTR2 ACTR3 ADNP AHCY AHDC1 AKR1B1 ALDH2 ALDH9A1 ALDOC ALX1 ALYREF ANKFY1 ANP32B ANXA1 ANXA2 ANXA5 ANXA6 AP2A2 AP2M1 API5 AQR ARCN1 ARF3 ARF4 ARGLU1 ARHGEF2 ARID1A ARID1B ARNT ARPC1A ARPC3 ARPC4 ATAD3B ATG7 ATIC ATP2A2 ATP5F1B ATP5F1C ATP5PO ATRX BCL11B BCLAF1 BCOR BDH1 BNC1 BNC2 BRD4 BUB3 CAD CAPRIN1 CAPZA2 CAPZB CAT CBFB CBR3 CBX1 CBX3 CCAR1 CCT2 CCT6A CDC5L CDK1 CDK2AP1 CEP131 CEP170 CHAMP1 CHD4 CHD7 CHERP CHTOP CKAP2 CKAP5 CKB CLASP1 CLASP2 CLIP2 CLTC CNBP CNN3 COL11A1 COL12A1 COL14A1 COL1A1 COL1A2 COL2A1 COL3A1 COL6A3 COL8A2 COL9A1 COL9A2 COL9A3 COPA COPB1 COPB2 COPG1 CORO1B COX4I1 CPSF6 CPSF7 CRABP1 CREB1 CRNKL1 CS CSDE1 CSNK1A1 CSNK1E CSNK2A1 CSRP2 CSTF1 CSTF2 CTBP1 CTBP2 CTCF CTNNB1 CTNNBL1 CTPS1 CTSD CUX1 CWC15 CWC22 CWF19L1 CYCS DACH1 DBN1 DCAF7 DCLK1 DCN DCX DDB1 DDOST DDX1 DDX17 DDX21 DDX39B DDX3X DDX5 DDX6 DES DHRS4 DHX15 DHX30 DHX36 DHX8 DKC1 DLST DLX5 DLX6 DNAJA2 DNAJA4 DNAJC8 DNMT3A DPF2 DPYSL2 DPYSL3 DRG1 DSTN EBF1 EBF2 EBF3 EDC4 EEF1A1 EEF2 EFTUD2 EHMT1 EIF1 EIF2S1 EIF2S3 EIF3A EIF3B EIF3D EIF3L EIF3M EIF4A2 EIF4A3 EIF4B EIF4E EIF4H EIF5A EIF6 ELAVL1 EMG1 EMILIN3 EML1 EML4 EMX2 ENO1 ERG ERH ESD ETF1 ETV6 EWSR1 EXOG EXOSC1 EXOSC10 EYA4 FAM169A FBLN2 FBN1 FBN2 FBN3 FHL3 FLI1 FLNB FN1 FOXJ3 FOXP1 FOXP2 FOXP4 FSCN1 FUBP1 FUBP3 FYTTD1 G3BP1 GAPDH GAR1 GART GATAD2A GATAD2B GDI1 GEMIN2 GIGYF2 GLI3 GLRX3 GLUD2 GLYR1 GNAI1 GOT2 GSC GSK3A H2AX H2AZ2 HACD3 HADHA HADHB HBE1 HDAC1 HDAC2 HDLBP HDX HEATR1 HIC1 HIC2 HMG20A HMGA1 HMGA2 HMGB1 HMGB2 HMGB3 HMGN2 HNRNPA1 HNRNPA2B1 HNRNPA3 HNRNPAB HNRNPC HNRNPD HNRNPDL HNRNPH1 HNRNPH3 HNRNPK HNRNPLL HNRNPM HNRNPR HNRNPU HNRNPUL1 HOXA13 HOXA4 HOXA5 HOXB7 HOXD10 HOXD12 HOXD13 HP1BP3 HSD17B10 HSP90AA1 HSP90AB1 HSPA2 HSPA5 HSPA8 HSPA9 HSPD1 HSPE1 HSPG2 IDH1 IDH2 IFFO2 IGF2BP1 IGF2BP3 IK ILF2 IMP4 IPO5 IPO7 IRF2BP2 JPT1 JUP KDM1A KDM2B KDM3B KHDRBS1 KHSRP KIF2A KIF5B KIFC1 KLF12 KPNA3 KPNA4 KPNB1 KRR1 KRT17 KRT18 KRT24 KRT75 KRT8 LASP1 LBR LDB1 LDB2 LDHB LEMD2 LGR4 LIMA1 LIMD2 LMNA LMNB1 LMNB2 LSM4 LSM8 LUC7L2 LUC7L3 LYZ MAB21L2 MACF1 MACROH2A1 MACROH2A2 MAGOH MAP1S MAP2 MAP4 MAP7D1 MAP7D2 MAP7D3 MAPK3 MAPRE1 MAPRE3 MATN1 MATN4 MATR3 MBD3 MBD5 MCM4 MCMBP MDH1 MDH2 MECOM MED4 MEIS1 MEOX2 MFAP1 MIF MLF2 MPHOSPH10 MPHOSPH6 MPPED1 MRC2 MSANTD4 MSN MSX1 MT-CO2 MTA1 MTA2 MTA3 MTHFD1 MTREX MXRA5 MYEF2 MYH10 MYH15 MYH9 MYL6 NACA NAT10 NCBP1 NCBP2 NCBP3 NCOR1 NCOR2 NDUFA10 NDUFA9 NDUFS1 NEFL NEFM NEK6 NES NFATC1 NFIA NFIB NFIX NID2 NNT NOL10 NOL11 NOL4L NOL9 NOLC1 NONO NOP56 NOP58 NPM1 NPM3 NR2F1 NR2F2 NR2F6 NT5DC2 NUCLEOLIN NUDT16L1 NUDT21 NUP133 NUP153 NUP205 NUP43 NUP85 NUP93 OGN OLA1 ORC6 OSR1 OSTC OXCT1 PABPC1 PAF1 PARP1 PAX9 PBX3 PCBP2 PCCB PCNA PDCD11 PDHB PDIA3 PDIA6 PDS5A PDS5B PEBP1 PFN2 PGAM1 PGK2 PHB1 PHB2 PHF5A PHPT1 PIAS1 PIAS4 PIP4K2B PITPNM1 PITX1 PITX2 PITX3 PKLR PLAA PLCG1 PLRG1 PLS3 PNN POGZ POLDIP3 POLR1C POLR2B POLR2H POLR2I POSTN PPIA PPIE PPIG PPIH PPIL1 PPIL3 PPM1D PPP1CA PPP1CC PPP2CA PPP2R2A PPWD1 PRDM16 PRDX1 PRDX4 PRDX6 PRKACB PRKAR1A PRP4K PRPF19 PRPF38A PRPF38B PRPF4 PRPF40A PRPF6 PRPF8 PRPH PRRX1 PRRX2 PSMA7 PSPC1 PTBP1 PUF60 PWP2 PXDN PYCR1 QKI QSER1 RAB1B RAB2A RAB5C RAB6A RACK1 RAD21 RAE1 RAMAC RAN RBBP4 RBFOX2 RBM10 RBM12 RBM12B RBM14 RBM15 RBM15B RBM22 RBM23 RBM25 RBM26 RBM27 RBM3 RBM45 RBM8A RBMXL1 RBMXL3 RCC1 RCC2 RCL1 RCOR1 RIF1 RNH1 RNPS1 RPA1 RPL10 RPL10A RPL11 RPL12 RPL13 RPL14 RPL15 RPL18A RPL19 RPL21 RPL22 RPL23 RPL23A RPL24 RPL26L1 RPL27 RPL27A RPL3 RPL30 RPL31 RPL32 RPL34 RPL35 RPL35A RPL36 RPL36A RPL37 RPL37A RPL38 RPL39 RPL4 RPL5 RPL6 RPL7 RPL7A RPL8 RPL9 RPLP0 RPLP1 RPN2 RPRD1B RPS10 RPS12 RPS13 RPS14 RPS15 RPS15A RPS16 RPS17 RPS2 RPS20 RPS21 RPS23 RPS24 RPS26 RPS27 RPS27A RPS27L RPS28 RPS3 RPS3A RPS4X RPS6 RPS7 RPS8 RPSA RRP12 RRP9 RSF1 RSL1D1 RSU1 RTCB RTRAF RUNX1 RUNX2 RUVBL1 RXRA SAFB SAMD11 SARDH SARNP SATB2 SCARF2 SEC13 SEC22B SEC23A SEC24C SEC61B SEPTIN11 SEPTIN2 SEPTIN7 SEPTIN9 SERBP1 SERPINE2 SERPINH1 SET SF3A1 SF3A2 SF3A3 SF3B1 SF3B3 SF3B4 SF3B6 SFPQ SHOX SIX5 SKP1 SLC25A34 SLC25A5 SLC37A4 SLTM SMARCA2 SMARCA4 SMARCA5 SMARCB1 SMARCC1 SMARCC2 SMARCD1 SMARCD2 SMARCE1 SMC3 SMCHD1 SMU1 SMUG1 SNRNP200 SNRNP40 SNRPA1 SNRPB SNRPC SNRPD1 SNRPD2 SNRPD3 SNRPE SNRPF SNW1 SOX5 SOX6 SPEN SPTAN1 SPTBN1 SREK1 SRPX SRRM1 SRSF1 SRSF10 SRSF11 SRSF2 SRSF3 SRSF5 SRSF6 SRSF7 SSR1 SSRP1 STAG2 STMN1 STT3A SUB1 SUMO1 SUMO2 SUN2 SUPT5H SUPT6H SURF4 SYNCRIP SYNM TAF15 TARDBP TAX1BP3 TBL1X TBL1XR1 TBX15 TBX18 TBX2 TBX3 TBX5 TCEA1 TCERG1 TCF12 TCF20 TCF3 TCF4 TCF7L1 TCF7L2 TCP1 TEAD1 TEAD3 TES TFAP2B TFAP4 TFCP2 TGFBI THBS1 THBS2 THBS4 THOC1 THOC2 THOC3 THOC5 THRAP3 THSD4 TIAL1 TJP1 TKTL1 TLE1 TLE3 TLE5 TMEM263 TMPO TNC TNPO1 TNPO3 TOGARAM1 TOP1 TOP2B TPI1 TPM3 TPR TPX2 TRA2A TRA2B TRIM28 TRPS1 TSHZ3 TTN TUBAL3 TUBB3 TUBB4B TUFM TWIST1 TXN U2AF1 UBA52 UBAP2L UBE2I UBTF UPF1 UQCRC2 USP39 USP43 USP7 UTP14A UTP15 UTP18 UTP3 UTP4 UTP6 VCL VCP VDAC2 VEZF1 VGLL4 VIM VIRMA WDR11 WDR3 WDR43 WDR5B WDR75 WDR82 WIZ WTAP XRN2 YAP1 YBX1 YTHDC1 YTHDF1 YWHAE YWHAG YWHAH YWHAQ YWHAZ ZBTB10 ZC3H11A ZC3H13 ZC3H14 ZC3H18 ZC3H8 ZEB2 ZFHX3 ZFHX4 ZIC1 ZMYM4 ZNF207 ZNF326 ZNF362 ZNF423 ZNF462 ZNF516 ZNF521 ZNF609 ZNF703

Column: 41467_2025_57480_MOESM3_ESM.xlsx-testRun_RIME_Limma-Gene
Genes (703): ACAT2 ACIN1 ACP1 ACTB ACTC1 ACTL6A ACTN1 ACTN2 ACTN4 ADNP AHCY AKAP8 AKAP8L ALDH9A1 ALYREF ANP32B ANXA2 AP2A2 AP2B1 AP2M1 API5 AQR ARF1 ARF4 ARGLU1 ARHGEF2 ARID1A ARID1B ARNT ATP5F1B BCAS2 BCL11A BCL9L BCLAF1 BRD4 BRD7 BUB3 BUD13 BUD31 CALML3 CAPRIN1 CAPZA1 CAPZB CAT CBFB CBR3 CBX1 CBX3 CCAR1 CCT2 CCT3 CCT8 CDC37 CDC40 CDC5L CDC73 CDK13 CDK8 CELF1 CFL2 CHAMP1 CHD4 CHERP CHTOP CIZ1 CLP1 CLTC CLTCL1 CNBP COL1A1 COL1A2 COL2A1 COL9A1 COP1 COPB2 CPSF1 CPSF2 CPSF4 CPSF6 CPSF7 CRABP1 CREB1 CREBBP CRNKL1 CSDE1 CSNK1A1 CSNK2A1 CSTF1 CSTF2 CSTF3 CTBP1 CTBP2 CTCF CTNNA1 CTNNB1 CTR9 CTSD CWC15 CWC22 CWF19L1 CYFIP1 DACH1 DAZAP1 DBN1 DBR1 DCAF7 DDB1 DDX1 DDX17 DDX21 DDX39B DDX3X DDX42 DDX46 DDX5 DDX6 DES DHX15 DHX30 DHX36 DKC1 DNAJC7 DPF2 DPYSL2 DSTN EBF1 EBF2 EBF3 EBNA1BP2 EEF1A1 EEF2 EFTUD2 EHMT1 EIF2S1 EIF3I EIF4A2 EIF4A3 EIF4B EIF4G3 EIF4H EIF5A ELAVL1 EML4 ENAH ENO1 ENO2 EP300 ERG ERH ETV6 EWSR1 FAM120C FAM168A FAM171A1 FASTK FBN1 FBN3 FBRSL1 FKBP1A FLNB FN1 FNBP4 FOXP1 FREM2 FSCN1 FUBP1 FUBP3 FYTTD1 G3BP1 GAPDH GAR1 GATAD2A GATAD2B GDI1 GLI3 GNAL GOT2 H2AX H2AZ2 HAL HDAC1 HDAC2 HIC1 HIC2 HIP1 HMGA1 HMGA2 HMGB1 HMGB2 HMGB3 HMGN1 HMGN2 HNRNPA1 HNRNPA2B1 HNRNPA3 HNRNPAB HNRNPC HNRNPD HNRNPDL HNRNPH1 HNRNPH3 HNRNPK HNRNPLL HNRNPM HNRNPR HNRNPU HNRNPUL1 HOXA13 HOXD10 HOXD13 HP1BP3 HSD17B4 HSP90AA1 HSP90AB1 HSP90B1 HSPA2 HSPA4 HSPA5 HSPA8 HSPD1 HSPG2 IDH1 IGF2BP1 IGF2BP2 IGF2BP3 IK ILF2 IMPDH2 IRF2BP2 ISY1 JUP KDM1A KHDRBS1 KHDRBS3 KHSRP KIF2A KPNA3 KPNA4 KPNB1 KRT24 KRT75 KRT8 LASP1 LDB1 LDB2 LDHA LDHB LMNA LMNB1 LMNB2 LMX1B LSM6 LSM7 LSM8 LUC7L2 LUC7L3 LYZ MAB21L2 MACROH2A1 MACROH2A2 MAGOH MAP4 MAPK3 MAPRE1 MATN1 MATN4 MATR3 MAU2 MAX MBD3 MBNL2 MCM3 MCM5 MDH1 MDH2 MECOM MED12 MED27 MED8 MEIS1 MEOX2 MEX3A MFAP1 MFAP2 MLF2 MPPED1 MRPL57 MSI1 MSN MTA1 MTA2 MTA3 MTPN MTREX MYEF2 MYH9 MYL6 NAP1L1 NCBP1 NCBP2 NCBP3 NCOA5 NCOR2 NEK6 NES NFATC1 NFIA NFIB NFKB2 NKRF NONO NOP56 NOP58 NOVA1 NPEPPS NPM1 NR2F2 NSUN5 NUCKS1 NUCLEOLIN NUDT16L1 NUDT21 NUMA1 NUP153 NUP155 NUP205 NUP214 NUP37 NUP88 NUP93 NUP98 NXF1 OGT PA2G4 PABPC1 PAF1 PAIP1 PALLD PAPOLB PAPSS1 PARP1 PBRM1 PBX1 PCBP2 PCF11 PCNA PDCD6 PDIA3 PDLIM7 PDS5A PDS5B PEBP1 PES1 PFN2 PGAM1 PHB1 PHF5A PHPT1 PICALM PKLR PLRG1 PLS3 PNN POLDIP3 POLR2B POLR2C POLR2E POLR2H PPIA PPIE PPIG PPIH PPIL1 PPP1CA PPP1CC PPP1R8 PPWD1 PRDM16 PRDX1 PRDX4 PRDX6 PRP4K PRPF19 PRPF3 PRPF38A PRPF4 PRPF40A PRPF6 PRPF8 PRRX1 PRRX2 PSMA1 PSMA3 PSMA4 PSMA5 PSMA6 PSMB2 PSPC1 PTBP1 PTK2 PTMA PTN PUF60 QKI RAB1B RACK1 RAD21 RAE1 RAMAC RAN RAVER2 RBBP4 RBBP6 RBBP7 RBFOX2 RBM10 RBM12 RBM12B RBM14 RBM15 RBM15B RBM22 RBM23 RBM25 RBM26 RBM27 RBM3 RBM33 RBM45 RBM6 RBM7 RBM8A RBMS1 RBMS2 RBMXL1 RBMXL3 RBPMS RCC1 RCC2 RCOR1 RNF20 RNMT RNPS1 RPA1 RPA2 RPL11 RPL12 RPL13 RPL14 RPL15 RPL18A RPL19 RPL21 RPL23 RPL23A RPL26L1 RPL27 RPL27A RPL3 RPL30 RPL31 RPL34 RPL35A RPL37 RPL38 RPL39 RPL4 RPL5 RPL6 RPL7 RPL7A RPL8 RPL9 RPRD1B RPRD2 RPS12 RPS14 RPS15A RPS16 RPS17 RPS2 RPS20 RPS23 RPS26 RPS27 RPS27A RPS27L RPS28 RPS3 RPS3A RPS4X RPS6 RPS8 RPSA RSU1 RTCB RUNX1T1 RUNX2 RUVBL1 SAFB SAFB2 SARNP SCAF8 SEC13 SEC16A SEC23A SEC24C SEC31A SEC61B SEPTIN11 SEPTIN2 SEPTIN7 SEPTIN9 SERBP1 SERPINC1 SERPINE2 SET SF3A1 SF3A2 SF3A3 SF3B1 SF3B3 SF3B4 SFPQ SHOX SKP1 SLC37A4 SLTM SMAD2 SMAD3 SMARCA2 SMARCA4 SMARCB1 SMARCC1 SMARCC2 SMARCD1 SMARCD2 SMARCD3 SMARCE1 SMC3 SMU1 SNIP1 SNRNP200 SNRNP40 SNRPA1 SNRPB SNRPB2 SNRPC SNRPD1 SNRPD2 SNRPD3 SNRPE SNRPF SNW1 SON SOX5 SOX6 SOX8 SOX9 SPEN SPTAN1 SREK1 SRRM1 SRSF1 SRSF10 SRSF11 SRSF2 SRSF3 SRSF5 SRSF6 SS18 SSBP2 SSBP3 SSRP1 STAG1 STAM STAU2 STEEP1 STIP1 STMN1 STRAP STRBP SUB1 SUGP2 SUMO1 SUMO2 SUPT5H SUPT6H SYNCRIP SYNM TADA2B TAF15 TALDO1 TARDBP TBL1XR1 TBX15 TBX18 TBX2 TBX3 TBX5 TCEA1 TCERG1 TCF12 TCF20 TCF3 TCF4 TCF7L1 TCF7L2 TEAD3 TFAP2A TFAP4 TFCP2 THBS1 THOC2 THOC3 THOC5 THOC7 THRAP3 TIA1 TIAL1 TJP1 TJP2 TKTL1 TLE1 TLE3 TLE5 TLN1 TNPO1 TOGARAM1 TOP1 TOP2A TOP2B TPI1 TPM3 TPR TPX2 TRA2A TRA2B TRIM28 TRIP12 TRPS1 TRRAP TSLIG3B TUBAL3 TUBB4B TWIST1 TXN U2AF1 U2SURP UBA52 UBAP2L UBE2I UBTF UPF1 USP39 USP43 USP5 USP7 VCL VDAC1 VGLL4 VIM VIRMA VRK1 WBP11 WDR33 WDR5B WDR82 WIZ WTAP XPO1 XRN2 YAP1 YBX1 YLPM1 YTHDC1 YTHDF1 YTHDF3 YWHAB YWHAE YWHAG YWHAH YWHAQ YWHAZ ZBTB10 ZC3H11A ZC3H14 ZC3H18 ZC3H8 ZC3HC1 ZCCHC8 ZFHX4 ZFR2 ZMYM4 ZNF207 ZNF326 ZNF362 ZNF384 ZNF423 ZNF462 ZNF503 ZNF521 ZNF618
